Paper: PMC7199545
Source: Rummagene, which extracts columns of genes from supplementary tables. Genes are given as human symbols even where the study used another organism, and not in the table's order.

Column: BMRI2020-3948183.nxml--PRDXs
Caption: Last but not least, the results in **Table 5**  Association between PRDX expression and OS in GC patients with different treatment strategiesPRDX15-FU-based adjuvantOther adjuvantsPRDX2PRDX3PRDX4PRDX5PRDX6
Genes (6): PRDX2, PRDX4, PRDX3, PRDX6, PRDX1, PRDX5
